Paper: PMC12827743
Gene lists read by software from the paper's tables and supplementary files (Rummagene). Names were converted to human gene symbols, whatever the organism studied; row order is not kept.

Column: Data_Sheet_1.PDF-9-Unnamed_0
Genes (5): C5, C2, C3, C4A, C6
